Paper: PMC12407711
Source: Rummagene, which extracts columns of genes from supplementary tables. Genes are given as human symbols even where the study used another organism, and not in the table's order.

Column: media-1.xlsx-Sheet1-Table_S1_Cytokine_measurements_in_VLF_day_3_p_i_E2-treated; media-2.xlsx-Sheet1-Table_S2_Cytokine_measurements_in_VLF_day_3_p_i_non-E2-treated
Genes (27): IL17A, CCL2, IL9, CXCL9, IL6, CCL20, CXCL5, IL22, CCL5, CXCL10, VEGFA, IL4, IL27, IL5, LIF, IL2, IL31, IL3, CCL4, IL7, IL15, CXCL2, CCL3, IL10, IL17F, IL13, CXCL1
